Source: Rummagene, which extracts columns of genes from supplementary tables. Genes are given as human symbols even where the study used another organism, and not in the table's order.

Genes (5): CDKN2A, CHEK2, EFNB3, GLDC, MSH2
Column: nou052.nxml--Gene
Caption: We were able to successfully analyze 127 out of 146 glioma cases for TP5**3**  Description of aberrations detected in glioma families from Sweden, Denmark, Israel, and United States by multiplex ligation-dependent probe amplificationMSH2CHEK2CDKN2AEFNB3GLDC

Paper: PMC4165415
